Paper: PMC10529758
Source: Rummagene, which extracts columns of genes from supplementary tables. Genes are given as human symbols even where the study used another organism, and not in the table's order.

Column: ad-14-5-1583.nxml--Sirtuin
Caption: human sirtuin genes into four categories based on their different localization, activity, and function (**Table 1**)  Summary of the mammalian sirtuinsSIRT1SIRT2SIRT3SIRT4SIRT5SIRT6SIRT7
Genes (7): SIRT4 SIRT2 SIRT1 SIRT7 SIRT3 SIRT5 SIRT6
